Paper: PMC3852078
Source: Rummagene, which extracts columns of genes from supplementary tables. Genes are given as human symbols even where the study used another organism, and not in the table's order.

Column: 1471-2164-14-S5-S10-S2.xls-Additional_file_2-UEG_under-expression_gene
Caption: key role in the susceptibility of schizophrenia and the reduced cancer risk by apoptosis [39-4**2**]  Additional file 2The schizophrenia candidate genes and tumor suppression genes are compared from different literature reviews. Sun J. et al. (2008), Allen NC. et al. (2008), Ayalew M. et al. (2012), BA22 microarray and hepatocellular carcinoma samples overlap with 716 genes in tumor suppression genes which implicate that schizophrenia candidate genes related to the tumor suppression genes share a common biological regulation  Click here for file
Genes (156): ZFP36 CALB1 NR4A2 BMP2 PLXNA2 ATM PPP3CC NRCAM B2M PRODH RBL2 ABCA1 GABRB2 CASP8 CD1D ASAH1 CAPG RHOA ADGRB3 AGER GPC3 CCNC CASP3 GAD1 AGRP BNIP3L HINT1 C1QB ADCYAP1 PARP1 DRD2 ACACB TCF4 HTR2A KMO AKR1B1 NDRG2 ADGRB1 BMPR1B C7 KRIT1 DISC1 BLM CYP1A2 ERBB4 IFNA1 RND3 CD5L TP53 KLF5 AXIN2 APAF1 MAL NME1 ACADS BAX SYK DPP4 DUSP6 MFHAS1 ANXA1 ZFHX3 TP53BP2 CBFA2T3 APOE AFP SMYD4 SYN2 GRK3 CD14 ATR ALDH1A1 KDM8 DLEC1 CCND3 BUB1B APC ATP2B3 EGR1 FYN DTNBP1 ACBD3 CYP2A6 ADGRB2 BMP1 ACVRL1 BIN1 NAT2 CAV1 ARHGEF12 NGFR ETV6 AMH SRPX BARD1 ADH1B SLC1A2 ESRP1 AKT1 RHOB ARNT TFAP2A CCT6A MAFB ANK3 NRG1 ACAA1 BDNF ZBTB16 RGS4 ASS1 GSTM1 ASCL1 F11 NOS1 BRCA2 CAV2 FXYD2 CCNB1 ARF1 AKAP12 DDR1 BRCA1 ARSB BIK CLU RPL10 ACLY APOF ADH6 MT1G BCR CNTNAP2 CYLD ACVR1B STEAP3 PTPRZ1 COMT EPHB2 CCKAR ADPRH NR4A3 PRDM1 CEACAM1 DST ASPA BCKDHB ATF3 CD4 ADCY1 ANXA7 CANX ADRA1A ADSL PHOX2A ALDH1A2

Column: 1471-2164-14-S5-S10-S1.xls-Additional_file_1-Gene_official_symbol
Caption: The Roessler liver 2 sample [2**1**]  Additional file 1The SHCGene contains the over- and under- expression candidate genes from the BA22 sample and the Roessler liver 2 sample  Click here for file
Genes (631): RACGAP1 GMNN GTF3C3 EVC CPSF6 MTRFR B4GALT1 ILF2 CAMK1 BOLA2 EGR1 APOL6 CDK15 RNF2 NEU4 RPS27A POLR3B SERPINA1 RIOX2 TBCD FUT4 SQLE PARVG IQCN CKAP5 CBR4 UBE2C MT1M PDLIM7 BMP1 KLHL35 PABIR3 CLDND1 SLC13A1 NRXN1 NUP205 ZG16 CD4 UACA DMRT3 DNAH2 CCR2 UBAP2L MRI1 PFDN4 TEX36 DYNLL1 CCNB1 FANK1 ZNF33B FYN SSR2 ADAMTSL2 IRAK1 CEP162 GNG12 UCP2 KIAA0040 RSPH9 SMAD6 ORC5 PHC3 TCERG1 FZD9 MFAP3L TECR H2AZ2 GJC2 FNBP4 CHST4 SNX12 ALDH1A2 ASCC2 ITGA6 CCL4 CAPRIN2 ZNF844 SMYD4 MUC13 FAM13A C1QTNF12 TSPAN15 ACVR1B VPS45 PEAK1 NAPRT UCK2 BDH2 CACYBP SOX6 PDE2A TPP2 H2AX PSMD4 KLK15 ENPP1 CYP2B6 BTN3A2 BAG3 MAPRE1 DEFA4 PSMD14 RAB7B CHRM2 ID2 ARHGEF12 OR13C4 HGF BCKDHB FAM149A JUN ARSB DCN HGFAC EPHB2 SP5 SH3GLB2 DPT CDH26 GINS1 NID1 KIR3DL1 PSMB4 RDH5 KDM8 CLDN8 GGA2 ADH1B OLFML3 VPS37A JPH2 SLC22A9 CATSPERG CEP128 POLR3C PURA PSMC4 ZFX GBA3 DAP3 CBX1 ACLY FTCD HSPB1 IFNA13 PRSS8 GCKR LEF1 NFIX ZFP36 SORL1 KNL1 MCOLN2 SNRPB ACVRL1 CNIH4 VIPR1 RBL2 AGBL1 SAXO2 RRP15 ESR1 HUWE1 CD5L C12orf42 NOX3 CAPN15 ITGB6 LIG3 F2RL2 GRAMD1C LIPF DESI2 NES H2AZ1 PARP1 ATF3 FOS ADRA1A SARDH NDRG2 POLR1F RDH16 MMAB ZFPL1 ITGB2 ANGEL1 IDO1 SLC16A3 CAPG AQP10 ADH6 RBBP9 CYP4A11 SRD5A2 LRRC75A KCNIP3 PURB SIRT4 CYP39A1 FIGN SLC30A7 SLC2A5 F11 KPNA2 PRC1 FCN3 DLL3 MCM3 IFT140 RC3H1 IFNAR1 TUBG1 CCL13 NUP133 OVOL3 CD1D RBM47 ZNF207 KDM3A ARID5B ETV6 IRF6 SLC5A11 UBE2NL PRR14L PRDM11 UBE2Q1 RAB4B BMPR1B MYOCD CCDC150 PER1 RPL30 CCT3 ZNF148 ADSL APOF SORBS2 ALPL LCAT CDK1 CDRT15L2 TBC1D8 KCNN2 B3GALT1 ZWINT SKA1 SLC30A6 FAM9B GGT5 TMEM259 RPN2 FGD2 PPIA LIMD2 ZNF551 GLS PRAMEF11 DENND3 RUVBL2 RCL1 STAB2 LKAAEAR1 CYP1A2 SCGB3A2 GAB1 RCAN1 ADGRB1 PNMT EPRS1 AGRP RNF125 RNF19B MS4A6A SNRPE TNFRSF1B PHLDA1 DNALI1 RBM34 GOLPH3L HAO2 CREB3L2 HFE C4orf36 CYP7A1 LPGAT1 AGO1 SHROOM4 SNRPD1 HMGB2 TLR4 GMFB CYP3A4 MYO1F REEP3 HLA-DRA F2RL1 CD86 GSG1 GCGR MT2A GPC3 ASPA VPS72 IFNA8 LIME1 ETFDH TBC1D25 NUP54 RRM2 DUSP19 WAS ACBD3 PSME3 ZDHHC13 TSLP RPL10 PSG2 CLRN1 DST DNASE1L3 DLL4 FBP1 ID1 HSP90AB1 TCAIM CDC20B CDHR2 CANX NAT2 CKM WDR62 LRATD1 MT1HL1 GLS2 GPR160 CD93 STEAP3 NUSAP1 ABCC4 FLVCR2 NGFR RAB20 FEN1 PLEKHG3 MBD3L1 FRMPD2 FREM1 KIF26A KLRG2 MCM6 ACADS NUP37 ASMTL MYO1C PTPRC PAMR1 ARHGAP36 PNPLA7 TPR THADA PTTG1 RHCG B3GNT2 C1QTNF1 HLA-DQB1 FYB1 TRMT61A TESMIN FCRL4 TLR10 TTC21A AXIN2 ISG20L2 PSMD5 DPP4 CARMIL1 TASOR OLA1 ZNF71 HCN4 DLEC1 KLC3 FCGR3A SPRR3 SLC35F4 PIGC AQP11 PRR15 SMC4 TP53BP2 ASS1 PKD1L2 VEPH1 RARA UTP18 IKZF1 NME1 SUB1 VN1R4 SAC3D1 EDN3 ZNF345 TUBA1B ACER1 TAF6L HAMP IGFALS FBXL6 TEP1 CDKL5 ESRP1 KMO ASB11 TMEM125 SLC32A1 SCNM1 TBCE RBMS2 MT1G ZNF616 MYOZ1 CCDC102B ARNT IQUB ERICH5 AKAP12 CYP2A6 CHST3 JPT1 INTS11 KLHDC7A F7 TRPC4 PLAC8 FCN2 RND3 SP140L FIBCD1 OSMR RGS7 RGS22 ZNF24 ACSL4 CRHBP EML3 GSTZ1 ZNF587 NR6A1 SCAMP3 CYP4B1 KRTAP5-2 SIRPB1 HILPDA PLD1 SUCO ALPK3 AKR1C3 ATXN7L1 MARCO ITPR2 ZNF19 HHIP TSPAN18 GYS2 NUP107 TPH2 CXCL14 DHRS7 SNTG2 GPD1 EGR4 ANXA10 COL20A1 PTH1R RFX5 NPY1R PTGFR TNFRSF6B NELFE PSMD10 INTS8 AGER CCL14 PRKDC UBXN6 FOXA1 HLA-DPA1 SLC39A2 CKS1B HES6 CANT1 NPM1 LPA NVL C5orf47 HMMR PRKCH METTL15 GPR45 PRCP LSP1 MAFB SNRPG RFC4 LAG3 SF3B4 OR10C1 CXCR6 KCNK15 ECT2 DNPEP HS3ST3B1 STK3 RNF187 PROZ GCDH AFP SETDB2 CKS2 SOCS7 ZNF589 MT1F ACACB TRPC5 SCIN KEL ATE1 FAM3B TOP3A ZDHHC21 ADAM28 LIMS3 C7 CCDC80 CCT6A CIDEB CYLD CLMN KLHL25 ACAA1 PEA15 TRPM7 SAMD9L CCT5 CTNNA1 TFAP2A CXCL12 IGF1 SLC2A13 CCDC63 TOP2A DRC2 CDC14A TUBA1C OAS3 CLEC4M KCND3 SNRPD2 ST3GAL6 CYP2C19 SYK CSE1L EED CFAP61 UBASH3A HSPA4 IFNA1 ACSM3 GRTP1 DNAAF1 MAN1C1 SLC6A13 KAZN CLEC1B N4BP2L1 CAP2 LAPTM5 NME2 CFP TNXB FCGR3B KLKB1 CSNK1G2 CER1 CLIC6 GLYAT ITPK1 KCNJ1 SH3TC2 HEATR1 CYP2C9 CCER1 MT1H STARD5 RRM1 MT1X MRPL9 ENAH ECHDC2 KRT72 CYP2A7 CDKN3 RMDN1 TCIM SLC35G1 HOXB7 GMPS SRPX NCDN DTL CPEB3 SYNE1 TRAF4 ATP2B3 SLBP SCEL PCLAF CD14 ACAP2 DEPP1 DIPK1C LY6G6D RETREG1 XRCC6 COCH ECM1 LRAT DOCK5 LCK

Column: 1471-2164-14-S5-S10-S3.xls-Additional_file_3-Gene_official_symbol
Caption: inconsistent, which might be attributed to the ethnic difference in allele and haplotype frequencies [4**3**]  Additional file 3The co-expressed mediator genes generated from SHCN L1PPI. The common mediators of the L1PPI networks of Sun J. et al.(2008), Allen NC. et al. (2008), Ayalew M. et al. (2012) and BA22 microarray samples. The results implicate the importance of mediator genes rather than query genes as key roles of disease susceptibility  Click here for file
Genes (383): CDK1 ACTN2 TRIM24 EIF3H YWHAZ PRKCB TRAF3 ERBB2 TERT GNAI1 COL4A1 HIF1A HSPA8 FANCA HDAC9 H2AX YWHAQ DLG1 APEX1 CASP9 PRKACA PIAS4 CREBBP CEP63 MAPK9 TFAP2A STAT5B SIRT1 MLH1 BCL3 NEDD4 GADD45A EEF2 RANBP9 STUB1 CDK2 ATN1 SMAD3 YBX1 CDKN1A YWHAH PXN PMAIP1 KDM1A UBE2D1 HTT PSEN1 CDK5RAP3 AXIN2 SMARCA4 RACK1 SH3BP5 AXIN1 FBXW7 PPP2R1A YLPM1 JUN TUBA1A CSK PPP2CB MAPKAPK2 DISC1 ELAVL1 SLC25A6 KAT8 BLOC1S6 GOLGA3 CDKN2A GNA11 CCND3 WWP1 PRKCQ ADRB2 COPS6 RELA ATF7IP FBXW11 UBE2I CD82 CCND1 HSP90AB1 DRD2 RUNX1 CAPN1 LRP1 PTK2 USP7 VDR CTNNB1 MUC1 PTPN6 SGK1 GRIN1 ACTA1 EIF4EBP1 NCK1 UBE3A RANBP2 GRIN2B PTPN11 RAP2A DNMT1 RB1 SDCBP USP11 SMAD2 YWHAG GNAI3 EWSR1 ESR1 EXOC1 PPP3CA SIN3B COPS2 BRCA1 SIN3A ARRB2 IKBKB NPM1 XRCC6 PARP1 GPRASP2 HDAC5 IL16 STAT6 FLNA CLTC CALM1 HMGA1 TBK1 PEA15 KIF5B CDC25C IRS1 AP2M1 IGF1R TGFBR1 CSNK1A1 THRB SMAD4 PIK3CA GNAZ KIT CSNK2B HSPA4 EIF2AK2 SRC IMMT RYBP NFKB1 SRSF1 TNK2 MAP1LC3A PRKCZ UBE2D2 BCL2 SYVN1 PRKCD SF3B1 ACTG1 ABL1 SFN PPP2CA SUMO2 ZNF24 SOS1 RPS6KB1 JAK2 BAG1 BTRC NEDD9 COP1 IRAK1 HDAC4 YWHAE MAPK1 CAMK1 AR CEBPB RPS6KA1 CTBP1 CCNA2 TBP CAV1 SORT1 RPS2 MAPK3 CSNK2A1 FEZ1 HDAC6 ERBIN CBL DST SNTA1 SUMO3 S100B MDK DLGAP2 NFKBIA PSEN2 SKP2 GNAQ PPP1CA GATA2 XIAP ACTB MAPK10 CREM DNM1 APC PSMC3 RYK CASP1 DLG4 MYH9 PIK3R2 PRKD1 ITCH PIN1 SMARCE1 TK1 EPHB2 PRMT1 PLK1 SFPQ FOXO1 MED1 NUF2 PLCG1 KAT2B NCOR2 SIRT7 FYN PLG SORBS2 MYC BCL6 CHD3 RGS2 DLGAP4 SMN1 CDK9 MAPK14 NOS1 KAT5 MAGI3 WNK1 ACTN1 TNIK GRB2 APP TRAF2 STAT5A KALRN NFE2L2 CEP126 RHOA TOP2A PML SREBF1 RARA RXRA DCTN1 HDAC3 EGFR FAS MATR3 ALK BARD1 CTNND2 SYN1 HMGB1 HDAC2 NCOA1 BLM KLF5 ARHGAP32 TUBB PLCB1 GATA1 SH2B2 PRKDC ATF4 CREB1 ARRB1 GIPC1 CASP3 PTK2B EPS15 RASA1 AKT1 RAD21 FGFR3 MST1R NR4A2 HSPA5 UBB HNRNPU GAPDH EZH2 HDAC1 IFT54 CDK5 MACF1 TAF1 PA2G4 TNFAIP3 TRIM28 NR3C1 HUWE1 AP2B1 NCOA3 IKBKG PTGES3 TRRAP APLP2 NUMB ATF3 COPS5 ITSN2 HSP90AA1 TNFRSF1A PCNA ADRA1A PSMD4 CDC42 NCOR1 CDC5L SET DTNBP1 BCL10 SETDB1 ACTN4 PAK1 DMD MAPK8 RAC1 SNAPIN SHC1 UBE2D3 MCL1 RIPK1 RAF1 SMURF2 CD44 CAV3 PCLAF ANXA7 SP1 PIK3R1 EP300 PRKCA SUMO1 UHRF2 BTK GNAO1 DTNA TOP1 STK4 PICK1 MAP3K5 YAP1 PDLIM7 CRK AJUBA TRAF6 CTNND1 SMARCD1 SNX6 ITSN1 LYN UBC NCF1 SDC2 TP53 EEF1A1 STAT1 GSK3B KDM5B AURKA DVL2 HSPA1A MDM2

Column: 1471-2164-14-S5-S10.nxml--Gene_Name
Caption: of SHCN by the clique analysis and prioritized from DrugBank are listed as Table **3**  Potential drugs discovered from Clique-5 networkFCGR3ACD4RARAHDAC2ESR1THRATHRBLCKZAP70HDAC1CDK1
Genes (11): ESR1 THRB HDAC1 CDK1 CD4 ZAP70 HDAC2 FCGR3A LCK RARA THRA
